Paper: PMC9441886
Gene lists read by software from the paper's tables and supplementary files (Rummagene). Names were converted to human gene symbols, whatever the organism studied; row order is not kept.

Column: Data_Sheet_1.docx-1-Unnamed_0
Caption: 1, and the mean scores of family relationships and depressive symptoms are detailed in **Supplementary Table 1**  Click here for additional data file
Genes (10): MAB21L3, ACKR2, UBA7, F5, DIO3, F3, DIO2, F2, ATP5PF, F7
